Paper: PMC3810148
Gene lists read by software from the paper's tables and supplementary files (Rummagene). Names were converted to human gene symbols, whatever the organism studied; row order is not kept.

Column: v1.xml-Table_2-Nearest_Gene
Genes (9): GABBR2, DIAPH3, TECRL, TLL1, COBL, PAX7, OTOR, AKT3, NDRG1

Column: v1.xml-Table_3-Nearest_Gene
Genes (15): ABCC1, PRKCA, APOB, FBXL4, SIK3, NTM, CFAP418, ZMAT3, USP25, TRPS1, GRIN1, CYRIB, AHR, RPS29, SLC4A5
